Gene lists read by software from the paper's tables and supplementary files (Rummagene). Names were converted to human gene symbols, whatever the organism studied; row order is not kept.

Genes (7): PROK2 FGF8 CHD7 FGFR1 PROKR2 GNRHR KISS1R
Column: JDV-39-1038.nxml-TABLE_1-Patient_characteristics

Paper: PMC12023705
